Source: Rummagene, which extracts columns of genes from supplementary tables. Genes are given as human symbols even where the study used another organism, and not in the table's order.

Genes (10): RPL36A-HNRNPH2 SCD ZMAT2 EDN2 STAT1 CNN2 SEMA5A FSTL1 AURKB SQLE
Column: 12672_2024_Article_1352.nxml-Table_1-Gene_name

Genes (10): SEMA7A SLCO4A1 SCG5 LAMB3 DUSP5 PTX3 ELFN2 ZDHHC18 ANGPTL4 IL4I1
Column: 12672_2024_Article_1352.nxml-Table_2-Gene_name

Paper: PMC11772637
